Paper: PMC6559294
Source: Rummagene, which extracts columns of genes from supplementary tables. Genes are given as human symbols even where the study used another organism, and not in the table's order.

Column: ijmm-44-01-0037.nxml--Gene
Caption: and normalized to the housekeeping gene GAPDH. The PCR primer sequences are listed in **Table I**  Primers used for qPCR analysisDSPPDMP1BMP2RUNX2GAPDH
Genes (5): RUNX2, DSPP, BMP2, GAPDH, DMP1
